Source: Rummagene, which extracts columns of genes from supplementary tables. Genes are given as human symbols even where the study used another organism, and not in the table's order.

Genes (8): FFAR3, TGFB1, ACTB, ALDH1A2, ALDH1A1, IDO1, FFAR2, IL10
Column: Data_Sheet_1.DOCX-0-Gene
Caption: Click here for additional data file

Paper: PMC5670331
